Paper: PMC11908617
Source: Rummagene, which extracts columns of genes from supplementary tables. Genes are given as human symbols even where the study used another organism, and not in the table's order.

Column: CNR2-8-e70123.nxml-TABLE_2-Name_of_zinc_finger_protein
Genes (11): ZNF384 ZNF148 ZFP82 ZNF3 ZNF516 ZNF746 ZNF217 ZNF281 ZNF671 ZKSCAN1 ZNF750
